Paper: PMC9258769
Gene lists read by software from the paper's tables and supplementary files (Rummagene). Names were converted to human gene symbols, whatever the organism studied; row order is not kept.

Column: 41409_2022_Article_1739.nxml--Gene
Caption: Tables 1, **2**  Patient list and indication for allo-HSCTRAG 1TNFRSFIL10RBCD40LWASPMST1CD3EPIK3CDunkPRKDCCYBSH2D1AADA
Genes (9): CD40LG, IL10RB, CD3E, ADA, SH2D1A, PIK3CD, WAS, PRKDC, MST1
